Gene lists read by software from the paper's tables and supplementary files (Rummagene). Names were converted to human gene symbols, whatever the organism studied; row order is not kept.

Genes (1213): VNN1 RCL1 DGCR8 MT2A PRDX4 IFI27 FOXO3 STARD8 CRTC2 NDUFV2 PTPN18 SLC6A9 VASH1 FKBP11 ARHGAP6 PHF19 CNOT6 ZNF778 SLFN12 ZC3HAV1L TXNDC5 XCR1 TBC1D24 PIGF ACSF3 FAM174B AUTS2 EIF5A PXDC1 GPX4 SRSF1 THNSL2 TUBB8B SLC6A8 ABCG2 PCYT1B EPHB6 H3C10 SETBP1 TRAK1 CHKB CSF1 CALB1 MT1G LBHD1 TSPAN17 HIVEP1 PPM1K NTPCR PLPP5 MARCHF3 MMS19 STEAP3 NPIPB15 NBPF1 ATP6V0E2 USP7 KPTN CD79A KAT2A NAT8 ADAM17 VPS50 RNF19A JAM3 TMEM175 ZNF782 PAQR6 SND1 EBF1 TNK2 RHOC NEO1 INTS6L PARP6 ZBTB7A CUTC HARBI1 GGT1 PIEZO1 RORC PNPLA2 ZNF410 STAP1 IFT57 SUGP2 LPIN2 FAM20B C1QB ZRSR2 SDR39U1 PNPT1 MZB1 TUBB1 PTBP2 VEGFB ATP2B1 TRIB2 MACO1 NAV1 ALMS1 MT1H CAVIN2 EPB42 WARS1 SLC60A2 MCOLN2 SLC39A3 PCED1A TNFRSF13B IQCN IKZF4 RALGDS CASP7 RRBP1 PARP15 RASGRP2 FAN1 FBXO34 MOV10 MED12 P2RX4 PPP6R1 TTC38 DNAJC30 MGAT5 TMEM119 FITM1 AEN HIP1R ITGB7 BORCS5 FBH1 PWP2 TTL HSD17B7 REXO2 IP6K2 TBCD RTL5 ERMAP TCTN1 HEATR6 MS4A7 KLF3 TUBA8 GPX1 ITPKB BMP2K DMRT3 PLA2G4C DAG1 CAMTA1 MIIP GPHN HERC2 BLOC1S6 NAPG TOX MED25 LMNA H2AC13 PEAR1 XPR1 WNK1 MT1HL1 GRIK4 PIGV MPRIP MAP1A FAH HECTD3 CABP5 SRI CCR6 PHC1 TPPP3 SYVN1 GEMIN7 PDE9A ARHGAP18 JMJD4 ASMTL GPR20 ISG20 TMC6 C11orf21 EGF PPP3CB FNBP1L IGF2BP2 MYL4 MOGS NBPF3 ZBTB20 MLYCD SAMD9L BROX SERTAD2 LOC101926994 DDI2 TMEM14C ENTR1 B2M FANCA SLC15A2 TM7SF2 DPCD GAS6 AKIP1 PTOV1 TMCC2 ATG4A NCLN ANGEL2 MAST2 TMTC4 HEXIM1 GNAS DIS3L2 SRR MAPKBP1 RPS26 EFEMP2 TRMT1 LOC105371932 MGLL CDC42 SLC2A6 MBIP SYNGAP1 SELENBP1 MICAL2 SOCS2 ABCC4 PPP1R14A ATP10A MYO19 TTF2 CMC2 SEC31B PTGS1 METTL17 NDUFB8 SRGAP2 GLMP CYB561D2 UHRF2 TMEM102 UBE2J1 UBB ARHGEF40 SEL1L3 MRI1 B3GAT3 PTK2 EXO5 TOP6BL TAS2R30 CD19 OSBP2 ULK4 MX1 SHPK CRELD1 CEP164 ACSL6 GTPBP1 NICN1 HMGN4 SRD5A1 CFAP45 MEF2C GABRR2 AP1S2 SPDYE8 VANGL1 GSTM2 CISH CLCN6 PCNX4 TCP11L2 CDK2 DLEC1 POMT1 USP18 PSPH MS4A1 RALGPS1 MAP3K8 LYNX1 NME4 ATP13A1 MYL9 HPS4 ABCA1 ANKRD28 PM20D2 PMF1 KCNH3 ATP2B4 EML2 THBS3 DCK HHAT SLC25A25 TCF7L2 DHCR24 CLN8 GABBR1 GIT1 ATG4D LRRC8A UBE2E3 PBX1 POU2F2 TIMELESS BRD1 CCDC32 TREML1 CD180 EHD3 FCRL2 FAM3A RRP12 C1orf116 ARMC2 SREBF2 CLU ALDH16A1 BCL2L1 PIP4P1 FBXO44 BIRC2 HBM LIMD1 LUC7L GP6 TBC1D17 GFI1B ZNF544 C19orf12 PIGQ C1QL3 POLR1D AGPAT3 WDR26 NIBAN3 EPB41L4A CCNL2 SNRNP70 CDC16 PHYKPL LARGE2 STXBP1 FHL3 REC8 SLFN11 NAP1L4 EVL TTC12 CDK16 LAP3 HSPB1 AMT TRAPPC12 GOSR2 EML3 SLC1A4 SIAE DNM1 HDAC6 MAP1LC3B2 ZNF605 DTX2 NAPSA PPP1R9B STK36 H1-0 ABCC10 IFIH1 PRDM8 FCHSD1 MSH5 DENND5B MED16 VCF1 ADCY3 CCDC192 FABP5 ATN1 ZNF236 MACF1 TNIP2 SGSM3 ASNS P2RX5 FAR2 RNGTT PCGF5 BSDC1 ADGRE1 SPRYD4 KRT1 CXCL5 SLC24A3 LILRB1 PTAR1 KCTD7 TTC5 FAM222B INTS11 LRRFIP1 TNS1 FNIP2 SLC18B1 CKS1B TRIO WDR59 TRIP12 POU2AF1 TCF4 NPIPB6 MXI1 ZNF318 PAX5 TRIM10 MICAL3 BTN2A1 ATXN2L ABLIM3 ZNF717 SPSB1 KCNRG PDIA6 MARCHF2 SYNE3 TAGLN2 CCR1 C6orf62 EXOSC7 RMND5B YTHDC2 MAN2C1 ACOT1 TMEM156 PPP3R1 COX18 CHST12 CDK12 ECSIT HEMK1 FZR1 OR2W3 ANKRD36B CDKN2D CTSL CAST ELOF1 DMD RHCE MSTO1 RIPOR3 MAFB HERC1 RNF10 TERF2IP RELT PARD3 RPS6KB2 TUBB6 NFATC1 GEMIN8 RPS6KA2 TMEM86B PHTF2 TCF3 COL19A1 GAS2L1 CORO2A CCDC92 ST6GALNAC6 TUBB4A PNMA1 PAG1 IKBKE PAFAH1B2 KIZ ST3GAL1 CEP85 KDM5C DPH2 ERCC5 MTG1 ANKMY1 XPNPEP1 NFIX DNAJC17 JUND ATP2A3 SOX6 PITPNM2 ZNF251 REXO1 ZNF529 LARP1 CD72 LGMN DNAJB2 SLC50A1 SIPA1L3 ARMCX3 H3C1 UROD AP1G2 AP2B1 HIBCH GMPR CTDSPL POLR2J2 FCRL1 KLF4 CRIP1 ZNG1F KLF11 CDKN1A BCL11A RNASET2 ZSCAN30 WIPI2 IRF7 ODF2L RMC1 SRP19 SLPI MUC20 PDK2 SMAGP SLC25A13 HLA-DOA OSBPL10 JAKMIP1 ZNG1E SLC25A28 B4GALT3 BRD4 SLC37A1 MSRB3 MPL MED27 ATF7IP2 TRIM26 SMAD3 IGLL1 ZNF343 ABCC3 DNAJC15 ATG9A NT5C CLEC4A HEXD OTOF RABL2B TMEM134 ABCA5 CBFA2T2 TENT4A IPPK SLC7A6 ZFAND5 LRP8 PDE4D HYCC1 PIAS3 IGSF9B WWOX TMEM208 CEP250 BLK SMG1 RDH5 VPS53 NR1D1 EMP1 TYW2 THEM5 TNFSF4 CLDN15 ADAT1 MTOR GOLGA8A TNNT1 GIPC3 TAS2R60 UBE3B TREML4 SFI1 ZNF658 SNTB2 SMOX AP3B2 TSPYL1 FKBP8 TRPM2 MOB3B PCNX3 H2BC26 UBQLN1 TJAP1 PTPN6 LILRA5 ATAT1 WDSUB1 MFAP3L SESTD1 OTUD7B ADD2 LSM8 LAMTOR1 NAA30 AKAP8L C2CD5 ZC3H12D HPS1 ARHGAP10 MAN1A1 SESN3 NUDT4 RHOB HYPK UCP3 FARP2 TOP1MT CRIP3 PON2 UQCC2 MYBL2 CTC1 MLXIP CLK2 SKIC2 LYL1 MAP3K1 HMGCS1 UST H2BC11 NPIPB3 SPDYE5 SSU72 E2F2 ACOT2 TUBB2A OR2T8 DELE1 LOC105369669 ATF4 MTFR1L TAF4B PSME4 SLC25A37 SLC25A19 ABCA3 RHBDD1 CBY1 SPATS2 NPLOC4 UBL7 KRTAP21-1 IRF3 TRIM58 FAM50A MFN2 LZTR1 RNF123 ANKRD9 SCGB3A1 ZEB2 DXO OGDH CDH1 ARG2 TLK1 DUSP5 SEPTIN11 IRF4 TSPAN5 PTPN2 CMPK2 GID4 E2F4 RAB15 TRNAU1AP XAF1 RMDN3 RTCA NFAT5 P2RY10 ST3GAL5 TSPAN13 RMI2 VILL OXR1 USP31 ZDHHC24 ZNF346 MYO1E TSC22D2 TMOD3 TMEM80 RERE LSS NADK2 TRIM27 HLA-DQB1 MPIG6B TUBB4B AMBRA1 UBE2O RNASEK FANCC MAP3K7CL ISG15 SPARC ZFP62 TMEM219 LAMP3 SLC7A1 BLNK LYSMD4 NT5DC2 HERC6 PGRMC1 IAH1 TTC7B ZDHHC11B CTPS1 LIAT1 ITM2A RNFT2 ARID5B TRAM2 ACVR1 ZNF462 ANO6 HLA-DOB BLTP3A DYRK1A CCL3 PCTP FBXO39 FHOD1 CD40 ATP5F1E INPP5B RRAS HECTD4 APOBEC3D ARHGAP21 CCDC167 ADORA2B ERC1 BCL7A GAS7 SNX22 RUNDC3A BTN3A1 SMG5 CLIP4 ACYP1 MSC ADA PLEKHG2 SLC25A42 DCAF11 ZNF154 EGR1 DTNBP1 HIPK1 ITPR3 UCKL1 AHSP COX17 SIGLEC16 TMEM143 ABCB6 PRR5 S100B PIGB ECHDC2 PIK3C2B KPNA6 NPIPB9 TSC22D1 SZT2 TMEM62 BTBD3 DPP9 KLF8 GSTM1 FPR3 DUSP22 TFRC HBD RCC1 TUBB3 KNTC1 MINK1 MYO1G MTMR9 MAFK MBNL3 SNAPC4 NPIPB4 MARK3 ITPR2 RFX2 MAP4 CPT1B PCK2 SPX PBXIP1 MINPP1 FOXD4L4 C5orf63 ARMCX6 BMP6 TTC7A DPH7 DNAJC27 FOXO3B C11orf24 SQLE PRDM15 POU5F1B NLGN3 GSTM4 ZFYVE1 CD99 CRIM1 VCL SCMH1 ZNF714 ATP8A1 TAS2R14 CDYL2 EAF2 OSBPL3 SLC10A3 ARHGEF37 TGFB1I1 CPNE5 MCTS2 PLEKHA8 OGG1 GSE1 DDHD1 ACP5 INF2 FGFRL1 COPS7B PTGER4 NPIPB5 DNASE1L1 MAP4K2 RHD LNX2 CSK ODF2 AKR1E2 PHC3 TOMM40L CEPT1 MCPH1 PNKP C2CD3 EPHB2 RSKR TRMU DMWD ITGAE S100A10 HK1 PCSK6 SLC36A1 CEP43 GPBP1L1 GATA1 DNHD1 SLC2A1 CLK3 KRTAP6-1 TADA3 PRKAB2 TREX1 STAU1 SMPD2 DCXR NCOA3 GRAP2 CDK11A UPF3A MARF1 POLR2J3 E2F1 NEK8 ZNF580 GDPD5 COBLL1 MPZL1 CIITA TTC21A DCAF12 UPK3B HMBS SMIM1 TLCD4-RWDD3 R3HDM4 ZNF121 PDE8A GPR52 ADGRE5 ESPN H2AJ GCNT1 CDC14A LRRC23 UBAC1 PF4V1 LENG8 LARS2 LOC400499 SNED1 TMEM116 RASA4B OAS1 PPP2R5B UCP2 KANSL3 MTSS1 SMAD1 INPP5F RSPH9 RBPMS2 ZNF736 TEC PPOX RASGEF1B ITGB5 ANAPC4 PCBP4 CDK11B AGPAT4 GOLGA1 CDK10 TUBGCP6 TUBB2B CD300LD WASHC2C TAS2R43 IFRD2 FUT8 POU5F2 CD44 MAP3K12 RBX1 BRD9 UNK BICD1 HLCS IRX3 TMEM163 RPP38 CHID1 ATG4B CLEC2L SLC25A39 IGHMBP2 CNPPD1 MGST3 EWSR1 XKR6 CD83 OR2J2 ADAM28 CRKL SHARPIN FCRL5 CD79B LRRC75A CEACAM21 PARM1 TAGLN ANKRD16 SLC17A9 SPTLC2 MCAT HBQ1 FOXD4L6 ALAS2 YPEL2 PIGO FOLR3 OSGEP ZBED4 PI4K2B METTL22 PLAGL2 MS4A14 LRRFIP2 KLHL5 FGD2 PRDX6 KHNYN KDM4C LFNG LARGE1 ITGA2B ZMIZ2 MYLK RBM43 ANKRD10 AFTPH TAB3 RHOBTB2 ANXA4 TTC21B ANK1 UBR4 YIPF2 BCL2L11 PFKP GTPBP2 DTNB EPSTI1 DMTN MT1A SLX4IP CC2D1B MGAT4B MRPS25 FMN1 MXRA7 YME1L1 FHIP2B SYT17 DRC8 MARCHF8 ZCCHC7 FRMD4A SLC25A38 PPM1N SH3RF1 POLR3C SLC12A7 FAM193A HRK VGLL4 CKAP2 PI16 CD22 TYSND1 C9orf78 SKAP2 APOBEC3F GATAD2A CABIN1 AGER IQCE SLC37A4 IL32 IGLL5 TRAPPC5 SIDT1 LEPR PRH1-TAS2R14 AVEN MTURN MYOM2 CXCL16 NUP85 TLR10 PCSK1N IDNK ABCA2 ZER1 LY6E LDLRAD3 FBXW8 SCD5 PDE1B GP1BA PDLIM1 TPRG1L BTLA CYB5R3 ARMC10 PIM1 IGL FCGBP COCH DUSP16 STK11 RUBCN PRKCE MICAL1 MYO1C TJP2 ACER2 AK1 INPP5K STARD5 CLEC18B BATF PNPLA6 IFT52 CRAT NIPA1 UPP1 SIAH2 CRAMP1 RAPGEF1 ILKAP SIRT3 MRPL55 TBPL1 SAMD4A FASTKD4 UTP6 AIDA ENDOD1 MAP2K3 PCSK7 MECP2 GSTM5 RSU1 TIMP1 NPIPB11 NCOA4 SLC1A5 ADGRL1 AIG1 TRIM14 MAN1B1 ERO1B APP SETD6 FLVCR2 TFIP11 MAP2K5 NEURL4 PLCXD1 PPP1R3E NR4A1 POU5F1 PNP KLF1 RHOBTB1 MARCHF6 ITPA HMGN3 BIK H2BC9 GNAZ ZNF821 CLEC4F TENT5C SP140L STOM ACADVL MLLT11 ADARB1 RC3H2 EMD YIF1A HERC5 IPO4 NRGN KIF3B PTPA TSPAN32 RELL2 YEATS2 ARGLU1 HDAC9 DYRK3 SLC7A5 APOOL ATG14 HECA GGTLC1 DOT1L LCAT STON2 MPHOSPH6 UAP1L1 ZDHHC23 POFUT1 POP7 FOXP1 LRIF1 MAPK8IP3 RAP2A IFITM3 ANKRD52 CDCA7L TTC24 MYO18A IKZF2 DCAF8 PIGG WDR37 LGALS4 NTNG2
Column: jciinsight-5-140380-s227.xlsx-Supp_Table_4-Unnamed_34
Caption: Supplemental Tables 1-22

Genes (1141): RPS6KA1 ELMO1 RTN3 FCHO1 INTS15 UBE4B GPR141 GAB2 ACTN4 VBP1 EIF2S3 DUSP10 TMEM71 PIAS1 TNFSF8 MICOS10 GBE1 PHKA2 VAMP3 TNPO3 LRRC57 ATF1 PTPRE SLAMF8 SIGLEC9 CCDC77 MOB3A CYB5R1 TOP3A PLXNC1 TP53I11 APOL3 PTGS2 RASGRP4 HDDC2 NSMAF FAM185A FCGR3A SLC38A12 MARVELD1 MMP25 HTATIP2 CRLF3 PAK1 BRWD3 TMEM158 CTSO ELOVL5 TCP11L1 MRPL33 BST1 MTARC1 GNS VSIR NT5DC3 PPP1R12A ARFIP1 PAIP2 PMS2 FNTA CBX4 PVALB TNFRSF10B ABHD5 ACKR1 PLPBP NUP50 COMMD5 CCDC126 ALOX5 DEF6 TRIM33 TOMM7 PDCD6 TDP2 IFT25 CRISPLD2 TCAIM EPN2 ZYG11B NAP1L5 AMD1 CXCL2 STMP1 SLC2A9 MRPL17 WDR45B FCF1 AREL1 STK26 C7orf25 FGD4 IRF1 PER3 PPIF ATP6V0D1 CXCL1 KAT5 CEACAM4 SLC6A12 TENM1 ACP3 LTB4R ORAI2 GYPB NCF1 DYSF MAP3K2 NLRC4 SCFD1 NINJ1 ST14 CCR2 GYPE OTULINL ARL6IP4 MAP4K4 COG5 MARCO RRAGC PIK3CD FBXL13 HCST NFE2L3 GGA3 CWF19L1 BMX MME PARP2 CAB39 TBC1D14 ZBED1 ABAT NPC1 NKAP SIRPD PKNOX1 PLP2 CDK7 SYNE1 FCN2 AMZ2 WDR20 ERI1 ARSG CXCL8 IFFO1 HEBP1 GPR160 OSBPL8 ZNF468 CYP27A1 PIN4 EAPP FGL2 CHMP2B ZNF516 AP3M1 CMTM7 ASAH1 TMEM184C CD14 CASS4 YTHDF3 EVI2B KBTBD11 ZNF600 HNMT CHST15 SDHC SAYSD1 POLR2L TMCC3 EXT1 CDC50A MLF2 TGFA ZNF277 MYOM1 LPCAT2 PGBD2 EEPD1 CST7 AKTIP OGFRL1 DNTTIP1 PCMTD1 AFF2 FCAR BASP1 HIBADH CPNE3 TSTD1 DTD1 TRIQK ANO10 KLHL18 PLPPR2 LMTK2 FPR2 ARPC3 HERPUD2 EXTL3 CAMP JARID2 TMEM35B NXT2 SFXN5 PITPNC1 TANC2 SCARF1 SULT1B1 LAT2 SNRNP48 STYXL1 PPP1R12B CEACAM3 COG4 UTP23 ELAPOR1 GZMK AKAP7 PIK3R5 BNIP2 OXER1 PILRA PYGL SREK1IP1 MTFMT TSLIG1 PPFIA1 TMBIM6 GZMB CFL1 CD93 UBXN7 NECAP1 DNM2 TIPE2 BBIP1 LBR THBD GRHPR ARRB2 UBL3 RBP7 SRPK2 ROPN1L DGAT1 CEACAM8 RAB4B ATP9A CACYBP IKBIP NRDE2 NUFIP1 BKGD RGPD2 SMCO4 THAP1 BEX4 MSRA CDA DDX11 TRIOBP HENMT1 ALOX5AP PPP1R3D ZNF776 CPVL SMPD1 CYP4F12 UBC CYTH3 MAP2K6 HLA-DPA1 C5AR1 STK4 SYTL3 CTDSP2 CFL2 ATP6AP1 MEGF9 ARHGAP30 MIF4GD NPL AKIRIN1 MGAM TTPAL RGS2 PRNP CPAMD8 TACC1 GABARAPL1 VRK3 CSNK1A1L SFRP2 PPP4C TNFAIP2 DCHS1 USP1 VWCE PNKD HK2 S100P ASB13 RCBTB2 FAR1 CMKLR1 TMEM33 CXCR2 TIMMDC1 NOL12 RNF20 RASSF3 PLCG2 GALNT6 ITM2B PPIG ICAM3 RNF166 SNX11 SPINT1 ATPAF2 GOLGA8R SYNE2 LAMTOR4 CYTH2 CLEC4D RCHY1 KCTD12 RTN1 ITGB2 ATP6V1A LRRK2 SIPA1 ARF3 CNN2 COTL1 RGPD8 ZNF317 POLD4 UEVLD NHSL2 SMS SPOCK2 CYP4V2 RAB27A LRMDA PHAF1 COPS7A KANSL1 CCZ1B TPD52L2 QKI SFXN4 TGFBR1 EVI2A GALNT3 CYBRD1 LY75 MMP9 PDK3 FADD C5AR2 RFLNB RASSF5 RHOU RAB5IF PLA2G7 HMGXB4 TCFL5 AP3S1 CCDC125 RGS14 BCAT1 RPIA MYO5A MTIF3 BAZ2B LRRC37A3 PAPSS1 ZNF816 MANSC1 ASGR2 LPGAT1 IPMK CD46 GPN3 GOLGA7 NIPSNAP3A LILRA2 MYO9B ACOX1 FCN1 GMFG HSD17B4 TMEM167B UIMC1 STX6 CXorf38 DPM1 ARRDC4 PRKCD NIPAL2 DHRS7 CRYL1 SLC29A3 COX6B1 PISD ZDHHC2 DNAJB6 CSNK2B MKRN2 PNPLA1 CCDC174 ZNF432 REEP5 CEMIP2 CYP4F3 ARHGAP9 SLC4A1AP HSD17B12 GTF2I OSBPL1A SLC30A1 GOLGA8N CSF2RA CEP170 AFAP1 SMUG1 PHF20 MRTFA ZNF486 TOPORS RAB7A NHERF1 PWWP2A CD33 NLRX1 TMEM187 FCGRT MED30 RPA2 PIGBOS1 IRAG1 POLR2C PTPN12 PPM1D ADGRG3 ZNF217 ENG RBM18 RAB5A SRD5A3 SLA RTF1 SLC19A2 SLCO4C1 PRELID1 SLC25A40 ARL17A CCR3 PSMB10 MLKL ALDH1A1 TMX4 NMRAL1 DAZAP2 SGK1 ZNF132 GNL3L GPAT3 FRS2 CD247 SLC2A3 DSC2 SACM1L TKTL1 GSK3B NBPF26 CIDEB INO80B ZNF763 SOAT1 ZBED3 WDR41 GYG1 SSH3 RGPD3 SLC37A3 MTF1 RTF2 S100A9 CMTM2 HCK CLPB EPPK1 SIRPB1 MGAT1 BTNL8 HAUS2 CARS2 SIRPB2 DEGS1 BID TKT ORM2 SUCO MTPAP NME8 FAM220A IGF1R APRT UGDH H4C5 SH3BP5 POLE2 DGKG ARPIN SSH1 PRKAR1A MAEA FGD3 FLI1 ZNF107 CRYBG3 NADK CNIH4 EXOSC6 MFSD2A CDADC1 AKNA DYNC2I1 GOLGA6L1 FES WAPL FKBP1A ZBED11 BTG1 FBXO33 CHMP2A SIRAL2 ATP6V1G1 PRR13 ITGAM ZFAND6 KIAA0513 TPCN2 C2orf76 VAPA SSH2 SYNM PTPN22 MSRB2 P2RY13 RNF24 SRPK1 CD36 RAB22A CCDC149 C2CD2L LCP1 ETFDH CCNB1 NDUFAF1 HADHA SLC24A4 TSPAN16 ARSD NRG1 WAS PRKACA ZNF467 CPD ZSCAN26 NUAK2 TMEM106B PHF2 RNF41 POLB LILRA6 PRICKLE3 PSTPIP1 CD1D SLC7A8 PGM1 TMEM70 RPS6KA5 BEX2 CTSW MCEMP1 SH3BP5L RASSF2 PPP1R18 LAPTM5 MAP1S RAB18 RAMACL IL17RA PER2 PDCD6IP NFAM1 ATP6V1B2 DCTN5 PCNX1 DPYD TM7SF3 MTG2 RCSD1 BCL10 AIF1 PIP4P2 PPP2R5A KMT5B DAGLB WBP4 KIAA0319L RBL2 PPIL3 ATG3 SVBP TLR8 ZNF518B ARL4A XKR8 SDCBP ASNSD1 CTSD DNAJB4 FADS2 EIF3L IFITM2 APMAP CDC5L ARHGAP5 TMCC1 TMEM128 F2RL1 ZNF134 ABHD2 CDV3 GSN CES1 SWT1 RFC2 PPT1 ST6GALNAC2 TGFBR2 NHS PARP3 ARL8B MAST3 NFYB KLHL7 PTAFR CDK19 HOXB2 ARHGEF6 GPR132 ZNF611 CRNKL1 GIMAP5 SNX18 BOD1L1 SLC8B1 PRDX3 OSGIN2 UBOX5 TNFAIP6 SLC35E2B TIRAP TMEM176A MRPS7 EPAS1 HIP1 EGLN2 TMEM184B SNRK FBXL20 PADI4 GLB1L OAZ2 CREB5 MRPL53 LRRC25 TBL1X RPL34 APAF1 VPS28 CYP4F8 KIF21B TNFRSF9 TMEM176B KIR3DS1 CD4 IER3 CNPY3 CYP4F2 SIGLEC7 ZDHHC18 SDHA ISCA1 COQ8A RNF114 SLC71A2 RAMP3 CD209 ALDH2 MPEG1 ME2 AQR LILRA1 RLIG1 TOR1AIP2 NAXD MGST1 ASF1B MRPL44 CUEDC1 BICD2 STK10 SPART ZFP36L2 CWC25 POLR1A ACTN1 ADGRD1 SERPINB1 GTF2F1 PSTPIP2 TMEM127 MTR ACSS2 TADA2B SNX10 C2CD2 MUL1 KCNQ1 CA2 RNASEL LMBRD1 CYP4F11 MOSPD2 CEP19 OSTF1 PRKCSH SIGLEC12 ARID3B OMA1 ADGRE3 ABHD11 NDST1 MFAP3 ZDHHC17 HSD17B11 H2AZ2 SLC48A1 PHLPP1 ARRDC1 HSBP1L1 TMEM164 LST1 LPP AMACR TBL1Y TM9SF2 OSBPL2 IFRD1 AGO4 GINM1 CD300C BCORL1 MSRB1 LYRM7 ARPC2 RIPK2 WASHC1 SUCLG1 RAD21 ANP32A ATP6V1E1 LMO4 ALS2 ALDOA SP3 GPR65 VNN2 GOLGA8M LRRC61 VCAN NR6A1 MRPS6 LSP1 GPD2 S100A6 DEF8 NUCB1 SUSD6 PSEN1 HKDC1 SPATC1L CBL STX10 ACAN RNF185 RFFL SYT2 MIS12 FAM217B PIGS SPG21 NR2C2 SLC16A3 RAMAC ACOT13 SPATA20 PRXL2C IL6R SGTA DGAT2 CBX1 ELL USP3 STS APIP SEPHS2 PELO MPZL2 NRBF2 ZNF718 KIAA0232 F8A1 CRISP3 HIF1A CD302 CNEP1R1 SLC5A3 EMB CSGALNACT1 TRIM24 TNS3 ARPC4 HLX G6PD XRRA1 ARAP2 VSTM1 CEBPD ZDHHC7 YIPF5 ARPC5 TNFSF14 TM6SF1 KCNE3 MON1B CHI3L1 MAPK13 CA4 SUMF1 UBN1 PLA2G4A PECR CREBBP AATF AHCTF1 SAMTOR REPS2 TZMP1 SEC22B SLC35A5 S100A12 HMGCR USP30 MSL2 SYNGR1 TYROBP APLP2 DUSP2 APOBR TMEM170B SLC36A4 BCKDHA CELA1 MYCL NLRP12 ENGASE TXN PRKCI KRT23 LAMP2 PLAUR SIGLEC14 CCNY SRGN DNAJC3 CARNMT1 GLIPR1 NSFL1C TMEM254 CAMLG RPP14 FRG1 KCNAB2 C6orf89 LBH NR3C1 DUT HSDL2 STARD3 ZNF267 NOMO3 HPSE PCYT1A PSME3 PGD GYS1 VHL MMP24OS MS4A3 ARHGAP1 ZNF83 LPAR1 LIN7A NUP58 RPS25 JAML SLC2A14 LAMP1 PDE3B NOTCH1 GLTP SLC23A2 DHRS4L2 HSDL1 CUX1 NEK1 GPR108 OGFR DHCR7 HACD4 IMPA2 RGPD4 WWP2 PPM1M ESS2 CCPG1 TMEM230 SEMA4B BICRA FBXL5 ZNF595 NAAA PPP2R3C IRF2BP2 PTPRM SLC16A6 UBE2D1 COPS3 LRRN1 ANXA11 XYLB AP5M1 TGM3 LTA4H PLAAT4 CAP1 SERPINF1 PSME2 SCCPDH LIMK1 ISY1 H6PD SEC11A SLC35B3 SULF2 ZNF808 C1D KREMEN1 CDKL5 MCCC1 S100A8 GAPDH HEBP2 P2RY2 VPS4B PADI2 PRIMPOL TUBA1B QTGAL CASC3 PLXND1 IGF2R ATP6AP2 ANKRD50 RGPD6 RBM23 CLCN4 TRIM66 DAPK2 KIR3DL1 TRMO MAP2K4 DDX6 RAB3D TNFRSF10D AOC1 ALDH3A2 GOLGA8S QPCT DNAAF11 NCF2 AP3S2 NBN ZNF106 SCOC GRK4 SMIM26 ZNF12 ZBED8L TVP23C-CDRT4 DPH3 MAP3K3 EHMT1 PGAP6 LRRC4 PLEKHG3 CARD19 DHX57 YJU2 GOLGA8T CCDC18 IFNAR1 CACUL1 STAG2 BPI CD82 ARID3A PRKAB1 C19orf38 TALDO1 SIGLEC5 RPS23 MYL12B GLYR1 SERPINB8 IGSF6 SOS2 SLC43A2 SLC49A4 CRTAP PGLYRP1 NOG CPNE2 LRRC37A PPP3CA HP TNFRSF10C RILPL2 SLC15A3 FBXW2 CTSS TREM1 POLR2J RHNO1 KRCC1 KIF13A PGM2 GPX3 LASP1 LAMTOR3 TREML2 CDC42EP2 DHRS4 TUBGCP3 DGCR2 ZNF710 FOSL2 CSTF2T MAT2B ZNF770 CFP FCGR3B ATG2A ERMP1 RRM2B ORM1 SEC24B MPZL3 VPS18 PPP1R3B TMEM120A MYH9 INPP1 SLC25A11 ACTR2 SH3KBP1 NDEL1 IVNS1ABP SNX27 HAL FAM216A STX11 PDPK1 RAB19 OLFM1 ANPEP HEXB RNF135 SERPINB6 GLT1D1 DHRSX DPY19L3 PACS1 GMCL1 ZEB1 PLBD1 C18orf32 GNG2 TET3 ITPRIP TADA2A MCFD2 SIRAL1 CDK5R1 CSTA ECHDC3 ZNF480 CWC22 PLCB1 TBKBP1 R3HCC1L GLIPR2 IPCEF1 PPIL4 ABCC5 ZMAT5 CTDP1 ARHGAP25 FHIP2A RHEB
Column: jciinsight-5-140380-s227.xlsx-Supp_Table_4-Unnamed_38
Caption: Supplemental Tables 1-22

Genes (789): MCM3AP UCKL1 SCAMP4 TRAT1 CASP5 MRPL35 SF3B3 MYBL1 SETMAR NDUFA9 PRR5L P2RX5 SMARCA4 GSE1 TRAF1 UQCC3 MYL4 RPTOR CHD6 FOXP1 SYNGAP1 ACSL5 RPS9 RMDN3 CHIC1 AP2B1 CLIP4 C19orf12 GSPT1 OSBP2 ORMDL1 RORA ARFGEF2 ENTR1 ITGB1BP1 MCPH1 TAMM41 MBNL3 CDC16 PIM1 HLA-DPB1 CCDC107 CAND1 EMP1 RPS19 ZNF331 TBC1D22B CEP15 CD99 ITGB7 EIF3C RAB29 ARPC5L NUDC HCFC2 CASP6 RPL22L1 TOX SNRPD2 TCF3 NFATC2 HBQ1 RPS16 RMND5B ERLEC1 MRPL9 NTAN1 MCOLN2 HSP90B1 MZT2B DYNLL1 POLR1D MPHOSPH9 MED27 MACO1 FRMD4A FCSK ERCC2 ADD2 SEC62 SRRD FBLN5 PSMC5 CFAP68 HIP1R LAX1 PBDC1 PDIA4 TNIP2 THYN1 DNAAF10 SOCS2 TTC12 PHF19 UTP25 NMNAT3 ARID5B MACF1 RCCD1 ATP8B2 R3HDM4 RPL36 L3MBTL2 COX5A NCBP2 RPL27A PIK3R2 DRG1 NIT2 ETAA1 ATN1 TBCEL CENPO EIF5A ATP1A1 C12orf57 DISP1 IFT46 CELF2 CRELD1 FAM117A FKBP11 ANK1 PPIA CX3CR1 FYN UBA5 VCF1 RCAN3 GZMH CEBPZ ANXA6 POU2AF1 NLRC3 USP12 SMAD1 ERG28 FANCG EOLA1 MRPL36 NPIPB15 CYP2J2 IFRD2 RUFY3 PRKCQ RBBP7 DNASE2 SSR3 DDX56 GIT1 TRNAU1AP PNP PHF10 PSMG1 ERAL1 CTNNBL1 BCL7A NAA25 COX7C CD40LG PPP3R1 SLC25A23 BTN3A2 NUCKS1 HLA-B UTP14A PIGC HSP90AB1 ANKMY1 ANXA1 MRPL11 ATP10A BLTP3A ERAP1 TBX21 SRP72 HADH SPDYE2 EIF3G FXYD5 B3GAT1 TDRD3 TRIM35 RAP1GAP2 MAP4 TBC1D4 PF4V1 CCT3 TMEM44 CDC25B THAP11 CYP2E1 MSC TAS2R14 TRPV2 CMPK1 LMNA NOP16 PCSK1N AEN DMWD RPS15 IL2RG KLHDC4 RAB2B CCAR2 TNNT1 CDKN1C HMCES PPOX DCXR PRH1-TAS2R14 SDAD1 DLG3 LDLRAP1 TAL1 TBC1D9B CARNS1 RPS2 CDKN1A PTPA MINPP1 CAMK4 FLT3LG ATP2B4 SUGT1 THEMIS UCP2 ZNF512 HINT1 POU6F1 MYO9A FBXO34 WIPI2 CD6 FUNDC2 SMIM1 SLPI ARHGEF39 ARL4C TRAK2 MSMO1 UBE3A BABAM1 GDPD5 GLO1 SNU13 UBB RASGRP1 MORF4L2 WDR45 LRRC59 COA8 NCOR2 AIG1 CALM1 MRPS21 CDK12 RAPH1 ETS1 REXO2 S100B SRSF8 TFRC SKAP1 HCST CLN8 SLAMF1 CD5 SLC14A1 SIGIRR PFKP C11orf24 OPTN SLAMF7 TNFRSF10A GEMIN6 KIZ WDR54 PSMD8 TMEM116 PTMA IFT38 HBD DUSP5 DDHD1 CCDC88C KLKB1 MGST3 LSM4 EAF2 ARHGEF12 STOML2 RRAS2 ATP5MC1 SKP1 CRYBB2 MZB1 NDUFS8 SNX5 TMEM204 ZBTB14 COA6 DCTPP1 CCT4 RNPS1 LRRC8A CLYBL DDX50 COCH ECHDC2 SLC25A42 CHMP4A UFSP1 CD160 NPM1 INTS7 KLRD1 UFC1 EXOSC7 HMBS PPP2R2B CD27 TSNARE1 EVL TMEM256 CA5B LRCH3 AKIP1 CD3G OTUD7B ZNF121 IRGQ HOPX APOBEC2 TMEM14A NUP85 DNM1L SHLD1 RPL8 SGF29 MRM2 HLA-C PDIA3 RALGDS NAV1 TMEM14B MYO1C TSR1 SUPT3H BRD2 ZNF789 IER3IP1 TMEM107 NME1 TLE5 AKT3 WNK1 SAR1B SLC41A3 RNF14 PPIB METTL17 AHSP PNMA1 EIF2B3 ELOVL6 RPLP0 NSD2 SPTAN1 TRMT61B CIAO2B CD47 IAH1 ALDH18A1 IDNK RNF7 SLC35D1 PGM5 ICMT SELENOW CRIP1 SLC12A7 KLRC3 SNRPD1 FGFRL1 PTTG1 CRAT PDZD4 MIEF1 VPS45 ATP5ME NUMA1 KLF8 KRT1 SMYD2 SELENBP1 CDK2AP2 KLC3 ELP6 CD180 SRM BNIP3L RAN RNASE1 FCGR1A SAMD3 CIAO3 ILF3 RPL13 GTPBP4 PDE7A XBP1 SLC7A1 SLC25A39 ERP29 SF1 PLA2G4C BTF3 IL21R LRRC14 NCR3 LRRC8C IL7R TUBB4B HEG1 CHN1 EZR POMT1 SLC16A7 CDK10 FEM1A CDK6 RSL24D1 PARM1 CYP51A1 EPB41L4A TENT5C UAP1 RUNX3 TRIM4 CASP7 CLEC2D SBK1 COX6C MRPS11 ASNS CTSB WNT10B SLC25A38 GPR180 CPNE5 RPAIN RPS21 CD2 TSEN54 TMEM156 E2F2 RNASET2 GSTA4 S100A10 TUBB2A ATP1B3 ADCK2 DCAF12 MAP4K1 GLRX5 MANEAL DDHD2 TMEM245 IGFLR1 SIAH2 RPL14 USP32 RANBP10 CLSTN1 ATIC VASH1 HDAC6 ATF7IP2 COXFA4 CCDC7 ULK3 TBC1D25 PCGF2 TUBB6 SNCA DHCR24 PEBP1 KMT2A SERGEF NUP88 RSAD1 SOX12 ENO2 DCP1B KLF1 LPXN MCRS1 CAMK2N1 SDHA ATP5F1A ALAS2 SLC25A6 C4BPA ATP5PD PGAP1 YME1L1 RHOC JAKMIP1 ZNF683 NHP2 DPH5 PSMF1 IRF4 UBQLN1 PTPN4 RPF2 PTDSS2 STAMBPL1 CAPN2 SYT11 GSTM3 TOMM20 C1orf216 RNF26 C14orf119 DIP2C MCM6 SESN3 SLC38A1 C1QBP PGM2L1 GSTM1 NGDN M6PR TARP TFDP2 RAB11FIP5 WWC1 TATDN2 TMEM50B MANF CD96 MRPL27 RAB11FIP3 MYOM2 ADSL FBXO7 TMEM126A TNS1 DNAJC15 KIR3DL2 CISD2 FDPS MTSS1 BCAS4 CBR3 USP24 SUPV3L1 RNF10 TCP11L2 RAP2A LGALS3 RABEP1 SEL1L3 EXOC2 AGFG2 DVL1 DYRK3 ZBTB7A CD81 ANKH BCL2L1 MAGED2 NME4 USP14 CNPY2 PLCG1 RNF187 BTBD6 ADGRG1 TMCC2 ANK3 RPL29 CD52 VCF2 MAP9 ALMS1 ITGAE RPL3 LPIN1 MRPL18 MUC20 LAT FKBP1B ELAC1 SLC25A37 NDUFAF8 ASTE1 GTSF1 HERC2 LILRB1 EIF3D NAE1 ABHD14B GMPR SERPINI1 TMEM200B ACACA PAX5 RHD CD3E MRAS ITM2A KCNN4 PARP1 YWHAQ CLCN3 PHPT1 SHMT2 SLC18B1 RPL10A B4GALT3 UBE2H SH2D1A EBP DNAJC27 IL32 SLC7A5 CHI3L2 GNLY MRPL43 SIDT1 MRPL52 TMEM18 FAM171A1 NOLC1 MRPL10 BPGM RAP1GDS1 EXOSC10 SIT1 ATP6V0E2 ZNF23 ADGRE1 NOP14 RPL31 MTRR CD3D MCUB CD84 EPB42 PITHD1 FECH RTL5 PHC1 HRK GOT2 TREML4 ABRACL TMEM14C MTRFR PPP3CC CD247 SEC11C FAM3A ST6GAL1 PAG1 DUS1L MKRN1 MINK1 GSTM2 CACNA1I PRDX1 RUNX2 NDUFAF4 CD44 NAA10 SIGMAR1 LCK PEX16 AK1 SLC2A1 SMARCAL1 RNF19A PTCH1 MXRA7 NAP1L5 DYNLT3 SOD1 MAP1A LRBA PRDM15 RPA3 ESYT2 HACD3 NVL PTPRCAP IGH GPR146 RUVBL2 TOMM6 NELFCD SND1 B3GALNT2 CCDC32 RBPMS2 MRPL15 LSS PPM1N PPIH SLFNL1 UPF3A MAF DCAF6 SLC7A6 XKR6 TNFRSF17 KLHDC10 DVL2 ZNF544 EPRS1 EIF3K SART3 EVA1C AAAS SORBS3 GZMA SHC1 MYO1G SRI DCAF16 CHMP7 B3GNT7 NOL10 EDF1 ZNF689 GOLT1B AP3M2 TUBB3 ADA ARFIP2 MYO19 ARL1 RUNDC3A RPL39L ZBTB38 PPP1R16B NDUFV3 C1orf21 LGALS1 NSA2 DTX3 UBAP2 ATXN7L1 KIFC2 DRC2 SNRPF SHLD2 RPS3 SRR KIAA1671 PIK3R3 IKZF3 ZNF79 POP5 GPRIN3 TPP2 ICOS CRTAM NKG7 TRIM10 CCNL2 GPR171 HEATR6 EXOC4 TSPAN5 GSTO1 CDYL2 MRPL54 PAFAH1B3 CENATAC TOP1MT FOXH1 EIF3F UFSP2 EMG1 COPZ1
Column: jciinsight-5-140380-s227.xlsx-Supp_Table_4-Unnamed_50
Caption: Supplemental Tables 1-22

Genes (866): SKI ITGAX FKBP1A ZNF516 ABCG1 GMCL1 NUAK2 HDDC2 F2RL1 JDP2 GNS ANXA11 RAB5A SRPK2 MED31 ZNF407 ASF1B HSDL2 NUP58 PSTPIP2 WDR48 CSGALNACT1 ATP11A MTF1 PEX2 TMEM120A GNG2 FLVCR1 ETS2 DDX6 PBX2 TXN TP53I11 BCAT1 TPRKB TNFRSF1A PPTC7 MGAM NDUFAF7 NINJ1 ELF2 VRK3 MSRA PYROXD1 LITAF MBP RBMXL1 TMEM185A IER3 RNF24 PAPSS1 KLF7 LRP10 CHMP1B PCNX1 TM6SF1 SORL1 RBM47 LPP IFNAR2 CDA TPD52L2 ABCA7 TP53INP2 WDFY3 PGLS RIT1 GPSM3 VMP1 BTG1 TAOK1 JARID2 RAB27A ARPC2 LMTK2 PRKCSH LPAR1 ABHD2 CA2 DSC2 HLA-DPA1 ZBTB47 SLC25A34 TBC1D20 ARF3 ADGRG3 CPD MON1B CPEB4 SIRAL1 ANKRD44 ACTN1 ICAM3 MACROH2A1 CSTA TPCN2 MAEA TMEM176B DNAJB6 LOC728392 MEGF9 HAL IRAK3 ANPEP RTF1 LSMEM1 AGO1 MTMR10 GAB2 PIK3R5 SPTY2D1 IL17RA RSBN1L RAB3D RNF41 RBP7 EPPK1 CD58 CCDC126 NSFL1C GDAP2 CDK19 ZNF763 SKAP2 RAB7A GPR143 TSGA10 RRM2B PAK2 HDGFL3 DPEP2 PPFIA1 MXD3 HEBP2 NHSL2 FCGR3B EVI5 LRRC4 ARSD PPP2R5A CARS2 KLHL18 MYO5A UBN1 ASAH1 OAZ2 ANP32A PADI2 CWC25 CHPF2 TNRC6B CFAP70 ATP6V1B2 MAP3K2 PARVB SNX11 TM2D3 CYP4F3 CRISPLD2 CBL NRBF2 PPP1R12B SIGLEC9 TSPAN14 GPR141 MOSPD2 CBX1 TGFA CYBA TMEM65 CHD7 SHOC2 RAB18 SPAG9 NME8 ENTPD1 CUX1 KLHL21 SBF2 NUP98 C19orf44 ASGR2 PSAP WASHC4 ADAM19 UBE2Z NCF2 STK16 KANSL1 BRPF3 MCTP2 PISD AHCYL1 CPEB2 ITM2B ZDHHC18 LILRA1 TLR8 NMNAT1 ING3 FOSL2 HAPSTR1 RBM23 ARID3A SEC14L1 CD46 OSGIN2 PKNOX1 STX7 SEC22B TIAM2 BEND7 PDK3 ERICH1 ST3GAL6 SEL1L SSH2 NHS SERPINF1 CCNJL RIPOR2 ARIH1 SNX1 PIP4P2 TMEM127 PHC2 SLC22A15 SLC30A1 CCDC125 GYG1 SRGN DICER1 MAN2A2 ATP6AP2 CREBRF CD300A TMEFF2 IGF2R IL6R PNMA6A KLHDC8B CAT DPY19L3 PPP3CA PITPNC1 NCBP3 KLC4 IRF1 FAM13A H6PD SVIL RSRP1 ZNF701 RBBP4 UBE2B CAMP BOD1L1 WSB1 PSEN1 ASNSD1 LILRA2 MYH11 TTF1 LMO4 MMP9 TUBGCP3 H4C8 RALGAPA2 FCAR ABHD5 DHRS12 KREMEN1 CACNA2D3 NEDD9 ALS2 NR3C1 ZFAND3 SLC16A6 CMTM7 ANTXR2 NPL RABIF PIK3CD RILPL1 HOXB2 VTI1A RASSF2 PECAM1 BLOC1S2 NECAB2 RAB3GAP1 SEC24B TARDBP GLIPR1 LAMTOR3 TBL1X NADSYN1 VCPKMT CD1D SLC35A5 MAP4K4 NLRC4 ZDHHC17 FBXL20 ARRB1 ARHGAP45 SLC9A1 PAGE1 SOAT1 CAMK2G UNKL IRS2 PLAUR RNF144B TAF1D NOTCH2 NR6A1 LY6G5C SNRNP48 CMTM4 MPZL2 APIP TMX4 TBXAS1 TLE3 SIPA1L1 RNF13 IFRD1 PDPK1 NABP1 RPGRIP1 CBS BAZ2B NPEPPS SLC49A4 USP48 MMP25 TENT2 NECAP1 CYP4F2 IGF1R EDEM3 UBE2R2 MANSC1 NKX3-1 PGM1 TLE4 LRRK2 RPH3AL NLRX1 TMEM144 IVNS1ABP VKORC1L1 PILRA NACC2 AREL1 IKBIP CYRIA CR1 LRRK1 PCMTD1 TNFRSF10C RALBP1 ALOX5AP PCYT1A MICAL2 SIRPB1 RPS6KA5 FST REPS2 PNKD SNAP23 USP10 CSF2RA SLC15A4 CEP19 ZDHHC2 VNN2 CHST15 MAP3K3 PRKACA CXCL1 TDRD9 BORCS8 PPM1A APAF1 ST6GALNAC2 FYRD1 UBXN2B RAPGEF2 CYBRD1 PGLYRP1 HMGCR HEY1 KIAA0513 RFC2 IGSF6 GPD2 KBTBD7 NLRP12 EPS15L1 ARHGAP24 CREB5 CCNG2 SRBD1 SMIM3 DPP8 TSPAN3 SQSTM1 ZFYVE16 HECW2 MS4A6A HK2 SRPK1 MAPK1 AGTRAP S100A11 SGK1 NFAM1 PLXDC2 SPTLC1 EP300 DEF8 ASPRV1 TMEM170B RCSD1 WIPF2 PYGL CARD8 SLC37A3 DPYD CCR2 ZNF552 GPR27 NDUFB3 ORM2 PRKCZ FPR1 MAPKAPK3 CAP1 LY75 PNMA3 PLBD1 PSME3 CHSY1 SLC35A2 RESF1 CYTH3 ARID3B MEGF6 EXOC6 KIAA0232 ZXDC SLC26A6 ZBED11 INSC CABP7 N4BP1 MAP2K4 FGL2 TMEM167A ANKRD6 ARFIP1 TRIQK NF1 TSPAN16 LYSMD1 VAPA TIGD7 FRY SLA SCCPDH FBXO28 KIAA0319 TXNIP MLF2 LIN7A RCOR1 TRPM6 RASSF3 DOK1 YBEY GABARAPL1 UBN2 SUMF1 CACUL1 CEACAM4 CHST13 MYH9 VEGFA SIN3B NDEL1 PRKAR1A SLC45A4 ORM1 RAF1 DOCK5 FLOT1 TLR4 ATG7 CRIPT ALDH1A1 CES1 PTPN12 BMX ATP6V0D1 CTBP2 QPCT SMCHD1 KPNB1 FPR2 POLB ZNF107 TMEM187 NOTCH1 IFT56 GAB1 CHPT1 ANKDD1A TRAPPC10 PADI4 ZNF467 ASAH2B ANKRD13A APLP2 DHRSX MPZL3 INTS3 APMAP REM2 DBN1 PIAS1 RGS2 ITGB2 B3GLCT ZNF641 ZNF333 TMEM272 PPM1B SIAH1 MAP1LC3B2 ADPGK ST14 CSNK1D FBXO33 RAB31 ZNF117 N4BP2L2 UBE4B ZNF217 KIF1B NCOA2 F11R PPP1R3D CIDEB CCPG1 MSN LAMP1 TDRP DEGS1 PLAGL1 ITPRIP ZNF844 SAP30L DGCR2 ALOX5 MCTP1 RFFL SLC9D1 SH3BP5L PTPRN2 VPS13B OGFRL1 SAMTOR LPGAT1 SLC26A8 HERC3 SIGLEC5 DRC12 VWCE CCT5 ADGRE3 STX3 ERN1 SNRK BICD2 CLIP1 NUP50 FGD4 AGO4 TLR1 CKLF PHF20L1 BEST1 ZNF493 ZNF254 RIN3 S100P MAP2K6 CEP295 DNAAF11 UBE2W VENTX CYP27A1 SLC44A1 PTGES TMCC1 ECHDC3 FAM120A SYTL3 POLR2C MYOM1 CNPY3 NCF4 BZW1 MME PHLPP1 RNF130 SNX27 ACVR1B PVALB RCN3 NUP214 TMCC3 SLCO4C1 PLXNC1 MBOAT2 LRFN1 PSMD6 TNS3 DHRS7 RGS18 SLC43A2 XKR8 SCRG1 CHRM3 FBXW2 PREX1 AGTPBP1 NLRP3 NDST1 GFM2 ERLIN1 ABTB1 SOS2 ZNF200 MAML3 ARHGAP9 HSBP1L1 PAK1 SYK GNAQ CA4 STYXL1 KIF13A CSGALNACT2 KAZN ERCC6 CNIH4 USP15 KDM6B SEMA4D SIRAL2 E2F3 AKIRIN1 PPT1 USP4 FBXL13 DCTN5 SDHC SDCBP ARSG SFT2D1 TACC1 HIP1 NHSL1 NAMPT PTPRE ANGPT1 CLEC4C TOR1AIP1 SLC2A3 BEGAIN KIAA0319L AVIL ACOX1 RNF135 KSR1 OSBPL8 ZNF281 LTB4R SIRPD CMTM2 SH3RF3 CDK5R1 TIMP2 RALB CLCN4 TANC2 PLEKHM3 PGD BCL6 STRN LBR AMN1 JAML KLHL2 CNN2 DAAM2 COQ8A GBE1 DNAJC3 QTGAL RAPGEFL1 IRAG2 TMEM91 RNF169 PSRC1 GPR160 ZNF746 USP3 DAPK2 ARHGAP19 RCBTB2 RTN3 MED17 CXCL8 CLN5 BRWD3 CHIC2 PRPSAP1 SLC19A1 CCSAP PGM2 ZBED1 LYRM7 STX6 PLA2G7 COA1 PLEKHG3 TMEM176A ZNF680 LETM2 LAMP2 PTAFR SP3 UBE2D1 KCNE3 ERGIC1 BKGD NIN PIKFYVE HTATIP2 ZYG11B PAFAH1B2 TM9SF2 PDK4 CAB39 NUMB AKTIP SLC12A6 CRNKL1 PPID QKI TET3 TMBIM4 FADD INSR NLRP1 CEBPD UVSSA CHST11 IPMK WWP2 PPP1R3B METTL9 EGLN1 CTDSP2 APPL2 HP ABCC5 WIPI1 NADK SULF2 MBD4 NSMAF DNAJC5 GPAT3 EIF4E3 CHI3L1 SPOPL AZIN1 TREML2 MTMR3 TOPORS SESTD1 GALNT3 BRD3 SCN8A RNF166 TNNI2 PELI1 ACKR1 FAR1 ROPN1L VSIR WWC3 ELAPOR1 CREBBP RBL2 ARPIN SLC40A1 TKT GHRL RNASEL AKAP19 LPCAT2 APOL2 ATG16L2 ANKRD28 TATDN3 MSRB2 SLC15A3 PICALM HEBP1 ZEB1 CMTM6 IFNGR1 PWWP2A KCNJ15 SPATA20 KBTBD11 PKN2 TBC1D1 KDM4B SP1 RFLNB SBNO1 MKLN1 NBR1 ZNF106 CFAP58 SPATA7 ADI1 RUBCNL PTGS2 SLCO3A1 STXBP5 SLC4A1AP ARID1B CD93 TXNL1 DAZAP2 FRAT2 CLEC4D DCBLD2 MAPK14 DOK4 RB1CC1 AHCTF1 CD9 CLEC4E LAT2 STK10 NRDE2 CRIM1
Column: jciinsight-5-140380-s227.xlsx-Supp_Table_4-Unnamed_54
Caption: Supplemental Tables 1-22

Paper: PMC7455079 (part 3 of 7)
